Gene lists read by software from the paper's tables and supplementary files (Rummagene). Names were converted to human gene symbols, whatever the organism studied; row order is not kept.

Genes (924): LIN52, HACL2, NAPSA, NQO2, DHRS4L2, SHMT1, SFXN1, TMT1A, FBXO21, TDP2, SNX4, COQ8A, TMEM174, PAOX, ECHDC1, PNPO, CYP8B1, MYOM3, GDA, EIF4EBP2, ACSF2, LRRC19, FAM124A, BIN1, SLC13A2, ALDH8A1, KCNH6, GALK1, RAB3IL1, NPLOC4, ETNK2, IL17RC, ABCC6, ADH5, IVD, PKLR, ECHS1, LDHB, THEM6, HADHA, AGXT, OCIAD2, GSTA2, SH3YL1, TRPM3, PSMC4, HSPA9, SEPSECS, PHB1, SLC22A7, LONP1, TKFC, SPRYD4, ACSM2B, AFM, SLC17A4, PGRMC2, ACY3, ADGRG5, GCLC, PTGR1, HOGA1, NECAB2, SDHC, SELENOO, RAB29, KL, SMIM1, GATM, GLIS1, PIPOX, PANK1, ASB9, ACO1, AP1M1, PCK1, GPX3, FUT3, SLC1A1, DDO, CPN2, LAP3, GK, MME, RAB11FIP5, SLC6A19, FABP1, CXCL14, SORD, ACE, FSTL4, TPMT, CRYL1, DYNLL2, NHERF1, FAH, PACC1, AGXT2, ETFBKMT, PNP, ACAA2, XYLB, STAU1, MLXIPL, CYP3A7, CUX1, TMBIM6, ETFDH, CRADD, ERICH4, ALLC, AKR7A2, PLD1, PDZK1IP1, GLOD5, CISD3, LYRM1, VIL1, CYB5A, GRPEL1, BAIAP2, NUCB1, RMND1, RIDA, GALNT11, RDH11, ARSF, AVP, PECR, PLAAT5, FTL, DNAJA3, LACTB2, ANPEP, NAGLU, EHHADH, SLC22A1, HSPA8, GRHPR, GRIA3, SLC39A5, TOLLIP, MTHFS, KCNK10, LRP2, SDHB, CDH9, KCNK5, TIPE1, MT1F, ECI2, HYAL1, SEPHS2, APOC3, HIBADH, ANXA9, CDIP1, ATP6V0D1, SNTA1, ACOT12, SLC34A3, ACSM2A, GRB10, STRA6, FAAH, NGEF, SLC7A7, LGALS2, IDH1, CRYBB3, ABLIM3, TUFM, FGFR4, OGDHL, ABAT, UTP4, HNF1A, RGN, SAMM50, SLC17A3, ADM2, ATPAF1, FZD5, MCCD1, RAB11FIP3, ACADSB, CADM4, CYB5R1, SLC47A2, SLC26A1, DECR1, RTCB, ACAD9, PLPPR1, BAIAP2L2, SCP2, SLC30A2, EPHX1, SLC5A2, UGT2B7, PPP1R16B, CES2, GPT2, KCNJ15, CDHR5, MTCH2, CHTF8, PCTP, GHDC, SLC5A12, DUSP3, SLC22A13, IGSF11, SLC28A1, EYA2, MPP1, CYP4A11, IQGAP2, SLC51B, SLC3A2, PDK2, FOLR1, CRYM, FCRLB, ERI3, SLC25A47, NFKBIB, PLOD1, EPHX2, OPTN, CLPTM1L, PCYT2, AGBL4, TM7SF3, CAMK2A, OSBPL6, SLC22A6, HYKK, CYP27A1, FTCD, GPR155, SLC39A4, TECR, PSPH, AMDHD1, TMEM52, TTC36, RUNDC3B, KMO, PBLD, GPAT4, C11orf86, GDPD3, QPRT, PLA2G12B, EAF2, PRAP1, RDH5, HNF4A, GSTA1, MGST1, MCCC2, SESN2, LHPP, DDX10, ETNPPL, FGGY, KYNU, PRSS3, SARDH, PDE8A, SLC2A5, SLC2A9, RXRA, B3GNT4, GLYCTK, FASTKD5, CLEC18A, TRIM10, MMUT, SERPINC1, MSRB1, DNPH1, CLDN2, SLC25A3, MYO7B, CLEC18B, PDXDC1, REEP6, MACROD1, C10orf67, OGDH, GLRX, MAOA, CRAT, AGPAT3, FUOM, ACOT4, CLYBL, NUDT16, CALML3, LRRC43, CPT2, CLUH, ACOT6, GLYAT, DMGDH, PNPLA3, AQP1, MCUR1, TMEM150A, TSKU, TEX264, RTCA, ISOC2, RBP5, GSS, INSR, CDHR3, FAABTP, TRAP1, SETD3, SLC25A5, SLC25A42, ECHDC3, ZGPAT, FH, MDH2, TMEM86A, MAJIN, TINAG, TMIGD1, ACMSD, TST, IL17RB, TTC38, CNNM2, DEPDC7, FBXO17, MYOM2, FAM20C, POR, HDAC6, ANKS4B, ACAT1, OIT3, FBXO7, KIAA2013, SLC16A4, SLC27A2, RETSAT, SLC51A, CERS4, CDK18, COQ6, TBC1D13, NIT1, G6PC1, CCNG1, UGT1A1, MICU1, SERPINF2, SLC6A13, CRABP1, CAMSAP3, AKR7A3, ACAD10, ACAA1, SLC12A3, ST3GAL1, MPI, MCAT, HSPD1, ACOT7, MRO, ASS1, STX3, GRAMD1B, SHLD2, TM7SF2, CLPB, HABP4, NT5DC1, HAAO, NFS1, VDR, PGPEP1, TXNRD2, GHITM, MAP7, CTSL, SPATA17, SNX5, ALDH1L1, NSMF, CYP4A22, ABHD10, PPP1R21, INKA2, ALDH6A1, ATP5F1B, FDX1, ADH6, SYT6, APEH, RDH12, PLPBP, UBB, EPM2A, RNF157, SMIM24, DNAJC12, TGFBR3L, ACOX1, NAGS, SDHA, RAB1A, ALDH1B1, MGAM, TUBAL3, BKGD, BHMT, HMX2, SPHK2, HECW1, SLC23A1, PAQR7, SLC16A10, TFB2M, DERA, GNPDA1, ETFB, SPAG5, SLC13A3, AHCY, KLF15, PHYH, LTAP1, GCH1, A1CF, L2HGDH, POLDIP2, CALML4, TRPC7, RTKN, GLB1L2, GGT1, PDZK1, FOLH1, FHIT, PRKCZ, ALDH7A1, SLC5A10, ACP5, GCHFR, CAMK2G, NLRP6, CYP17A1, CYP2B6, DHTKD1, GLDC, PPA2, CHPT1, CTH, ASPA, CREB3L3, ECSIT, ENTPD5, SLC22A4, TREH, GYPA, MAOB, PEPD, COL19A1, TCF24, RENBP, CTSV, HSD17B11, HSD17B14, DAB2, CPPED1, LRRC28, CLTRN, GLYATL1, CYP46A1, SGPP1, SLC16A9, TM4SF5, HACL1, BNIP3, C8orf82, CDC20B, HPN, HPD, SAR1B, DDAH1, METTL1, ZYG11A, MON1A, AIG1, CGNL1, P4HA2, FAHD1, ILDR2, DNAJC22, SH2D6, SHBG, PDLIM2, CLRN3, ALDH9A1, PROC, DCXR, EBP, CLPTM1, KCNG2, ALB, TMEM82, CDHR2, AK2, SUSD2, PWWP3B, MTHFR, PFKFB2, APOH, STC2, SLC4A4, AMN, AOX1, PAH, PCSK1N, PCDH15, SLC7A9, GPS1, ACAD8, LAMTOR5, GPHN, NHERF4, C1orf115, CALB1, SLC33A2, ALDH2, MAF, HIBCH, PRDX3, CHP2, TRIP4, CTSB, TCN2, ESRRA, HDHD3, ALPL, PCCB, SLC25A10, HMGCL, NDUFAF1, TXN, PLAAT3, SLC30A9, COX6A2, BEND7, TRIM63, GLB1L3, PTH1R, PGRMC1, MRPL37, SLC7A8, C1QBP, ACP2, PSAT1, CPNE6, INSRR, SIGIRR, AGT, AFMID, PMM1, MPST, SMLR1, ACOT13, SLC37A4, ABHD6, APOE, NIPSNAP1, DPYS, MT1H, PROZ, SLC2A4RG, AQP7, HAO2, LETM1, L3MBTL4, NOX4, TPCN2, PTPRD, SLC13A1, SLC25A1, ABHD14B, SLC23A3, PLPP4, XPNPEP2, PLEKHB2, ADI1, ACOX2, MYORG, TRUB2, APOM, ZDHHC9, ACO2, MRPS22, KLC4, BPHL, SLC34A1, SNX30, RHOBTB1, OAT, VSTM4, RBPMS2, CLEC18C, GCSH, PRLR, IDNK, HGD, FBP1, ESPN, UGT3A2, PLA2G15, CYP27B1, VTN, VDAC1, SH3GL2, EPB41L3, BTD, SUCLG1, SDSL, MT-CO3, SCRN2, CFAP90, ATP6V0E2, DAO, AQP11, ST13, APOA1, SEMA4G, CTSH, ACSM5, AKR1C3, SLIT2, MTTP, STRADB, NAPRT, ASPG, ATP6V1C1, SERPINA5, UGP2, AK4, SAT2, TMT1B, BST1, FUT6, SLC31A1, MIOX, FMO1, TUBG1, GLUD2, TTPA, GGT6, RNF128, KHK, HPGD, DLST, DECR2, ILRUN, ENPEP, RNF186, NDUFS2, TACO1, SLC28A2, AFP, BDH2, AMDHD2, MAPKAP1, CMBL, CTSA, PALM, CA2, SLC10A2, MT1G, SLC25A44, CALM1, TRIM71, CTXN3, MSRA, PMPCA, GLUD1, USH1C, ALDH5A1, LCLAT1, DLGAP2, CAMK2B, PRODH2, RHBDL1, TFEC, DMRTA1, KLK1, ALDOB, GGACT, GLMP, FRMD1, RNF185, IQSEC3, OXER1, ACADM, TPRG1L, UQCRC1, ST7, AGMAT, GREB1, SUGCT, GJB2, NUDT9, DDC, TRPM6, ACOT2, ACSBG2, ADSS1, PFN3, GJC3, STRIP2, IYD, HAO1, PDE10A, GLB1L, SUCLG2, SGK3, C19orf12, TLN2, TSPAN33, RITA1, COLEC11, DNAJC16, DPF3, SLC22A11, MTFR1, CNDP1, NIT2, ABCC2, PLG, SACK1D, NDUFV1, SLC36A2, SMIM18, VRK3, SLC25A13, GLS, GSTK1, MRPL44, GRTP1, ALDH3A2, SLC22A8, ENPP6, MTHFD1, ASB13, LDHD, PRR5, DHRS4, PARG, ALAD, SMPD1, PCK2, CHST13, C1QTNF12, GAMT, DLD, KIAA1191, TMEM52B, NYX, GPD1, HDIP1, BBOX1, MAP7D2, PNPLA1, GGH, SLC5A11, NUGGC, RNF135, TMEM176B, SCN8A, ALDH4A1, COTL1, PMPCB, PKP2, ASL, DIP2C, ADD3, PC, HAGH, TMEM150B, SUOX, AKR1A1, SFXN4, NPL, DIO1, GHR, MDH1, GINM1, GLTPD2, FANCC, SFXN5, TMEM132E, IGF2BP1, PPP1R16A, TMEM176A, BHMT2, PEX5, CMTM8, DCAF13, DNMT3L, CCDC150, SFXN2, AGMO, RNF152, WDR12, CES3, AZGP1, IPO13, MFSD12, TRIM15, PCCA, VPS26C, GAK, CSDC2, SLC41A1, DHDH, EEFSEC, AUH, MAPT, PSMC2, TMEM106A, SEC13, CHDH, RNF212B, HADH, ANGPTL3, SLC17A5, ZFAT, CUBN, B4GALT4, GCDH, ASB15, THY1, ATP6V1B2, QDPR, ACSS3, SLC22A5, PEX11G, UGT3A1, FCAMR, ACADS, FASTKD3, CRYAA, ACE2, GIPC2, HSD3B2, RALYL, SERPINA6, SLC2A2, LGMN, CDK14, GALM, SMPDL3A, OGG1, MPND, MYO7A, IP6K3, SLC22A12, POLD3, KNL1, ENPP7, TM6SF2, PXMP2, MSH3, ANK2, ATP5F1A, FBXL5, KCNAB2, CCL15, SLC67A1, ATP6V0A1, TMEM192, GJB1, NAT8, SLC22A23, PRKCE, GATD3, ACSS2, GUCD1, WDR72, SUSD3, CHRNA4, ASPDH, ETFA, AIFM1, ACSM3, MOCS1, TMED4, FMO4, GRINA, UPB1, PRPF4, EEF1AKMT3, CAT, GATB, FAM151A, SLC47A1, FN3K, TRPV4, TPCN1, CYP4F3, CYP4F2, CNDP2, GPR137B, SLC17A1, CYP3A4, UPP2, PRNP
Column: 41467_2021_25377_MOESM3_ESM.xlsx-Supplementary_Data_4-Supplementary_Data_4_Gene_list_that_are_correlated_with_CHMP1A_and_DPEP1_in_human_kidney_samples
Caption: As both mQTL and eQTLs appeared to be tagged by rs**1**  Supplementary Data 1-6

Genes (244): RNF167, SIL1, RABAC1, RPS19BP1, NMRAL1, APRT, CUTA, ADRM1, TMUB1, OTUB1, COQ4, TMEM208, BLVRB, AP2S1, EIF6, CLPP, DOHH, SNAPC2, COPE, G6PC3, PES1, ELOF1, CAPNS1, MRPL20, TPGS1, MRPL55, AURKAIP1, NDUFS8, YDJC, FBXL15, YIPF3, MRPL12, MRPL28, DRG2, UBE2J2, R3HCC1, LMAN2, NUBP2, TOMM22, IMP3, TRIP6, ZNF688, ERGIC3, FAM174C, MANBAL, LAMTOR1, VPS4A, JMJD4, TMEM222, FKBP8, NDUFB7, RUVBL2, AGTRAP, VPS28, MRPL43, RPUSD1, MBD3, RHOC, CHCHD5, FAAP20, MAF1, FARSA, UBL7, SNF8, CHMP6, COPS6, NTMT1, ROMO1, CHLSN, COMMD1, PSMC5, ERP29, TRAPPC1, TIMM22, URM1, GET3, CD2BP2, TIMM17B, DPM3, EIF3I, PRDX5, JOSD2, PRPF31, ZNHIT1, SHARPIN, CLN6, ANAPC11, HSPBP1, CDIPT, GPX4, PSMD4, ZNF428, PSMD8, B4GALT7, ALKBH7, CLTB, PSMB1, DDRGK1, MRPL23, BCKDK, NDUFAF3, STK25, CHMP2A, NENF, TMEM9, AP2M1, TBL3, AAMP, ZNHIT2, SSNA1, ZNRD2, PIN1, STUB1, MCRIP1, RNH1, ELOB, FIS1, TIMM50, ZNF358, YIF1A, CIB1, WDR83OS, NABP2, MZT2B, POLR2I, ARMC6, NDUFS6, UBXN6, PYCR3, AKT1S1, COMMD4, COPS9, GFER, ARF5, PPP1R7, MRPL4, MRPL2, GADD45GIP1, LAMTOR2, MAP2K2, EIF3B, MICOS13, TIMM13, TSR3, CORO1B, ZNF524, SDHAF1, DYNLRB1, FIBP, C1orf122, YJU2, ANTKMT, PSMB3, POLR2E, NAXE, TRADD, TBC1D22A, COQ8B, PSMB4, DYNC2I2, SNX17, MRPL14, ARPC4, CUEDC2, HIGD2A, TADA3, CREB3, MRPL24, FAM234A, WDR13, ZFAND2B, GUK1, NSFL1C, LCMT1, PPP2R1A, PIH1D1, SLC61A1, TMEM147, SSU72, COMMD7, YKT6, TMEM160, SCAND1, ZNF511, RNF187, PPP4C, TMEM205, PGLS, POLR2L, PSMB6, BTBD2, MYG1, ARL2, PPP1CA, CLTA, TMEM219, DCTN3, CCDC124, SLX9, PTPA, NAPA, POLD2, PTGES2, PEX14, CHID1, DNAJB2, PEF1, NSMCE1, MRPS34, METTL26, TRAPPC6A, KLHDC3, BAD, MRPL54, SGTA, SCYL1, PSMC3, MOSPD3, MLST8, PEX16, STXBP2, CDC34, ZNF205, CTBP1, MLF2, EIF5A, HMG20B, MRPS2, RFNG, LYPLA2, DDX49, SF3B5, ATP5MC2, RABL6, TRMT61A, NT5C, ATP5F1D, LSM4, CSTPP1, SLC39A3, RBM42, TALDO1, BRMS1, NUDC
Column: 41467_2021_25377_MOESM3_ESM.xlsx-Supplementary_Data_4-Unnamed_4
Caption: As both mQTL and eQTLs appeared to be tagged by rs**1**  Supplementary Data 1-6

Paper: PMC8382756
